Paper: PMC9197762
Source: Rummagene, which extracts columns of genes from supplementary tables. Genes are given as human symbols even where the study used another organism, and not in the table's order.

Column: 41588_2022_1066_MOESM4_ESM.xlsx-Supplementary_Table_3-Unnamed_1
Caption: Supplementary tables
Genes (1162): ACTA2, ACTG1, ACTN1, ACTN4, ADAM19, ADAM8, ADAR, ADAT2, ADGRE5, ADGRG1, ADGRG5, ADM, ADRB2, ADTRP, AGRN, AIF1, AIM2, AK5, AKAP13, ALOX5AP, AMFR, ANG, ANGPTL4, ANKRD12, ANKRD36C, ANKRD37, ANKS1B, ANKZF1, ANTXR2, ANXA1, ANXA2, ANXA2R, ANXA5, AOAH, AP3M2, APMAP, APOBEC3C, APOBEC3G, APOBEC3H, APOD, APOL1, APOL2, APOL6, APP, AQP3, ARC, AREG, ARG2, ARHGAP25, ARHGDIB, ARHGEF3, ARID5A, ARID5B, ARL5B, ARL6IP1, ARL6IP5, ARLN, ARMCX3, ARMH1, ARRDC3, ASB2, ASF1B, ATF3, ATF4, ATF7IP2, ATM, ATP1A1, ATP1B1, ATP1B3, ATP8A2, ATP8B4, AURKA, AURKB, B4GALT1, BABAM2, BAG3, BATF, BATF3, BBC3, BCL11B, BCL2, BCL2A1, BCL2L1, BCL2L14, BEND5, BEX3, BHLHE40, BICDL1, BICDL2, BIN2, BIRC3, BIRC5, BLVRB, BNIP3, BNIP3L, BRCA2, BST2, BTG1, BTG2, BTG3, BTLA, C12orf57, C12orf75, C16orf54, C1orf162, C1orf21, C1orf56, CA6, CALCB, CALD1, CALHM6, CALM1, CALM2, CALR, CAMK2D, CAMK4, CANX, CAPG, CAPN2, CAPZA1, CARD16, CARMIL1, CARS1, CAVIN3, CBX6, CCDC141, CCDC167, CCDC174, CCL17, CCL20, CCL22, CCL3, CCL3L3, CCL4, CCL4L2, CCL5, CCNA2, CCNB1, CCNB2, CCND1, CCND2, CCND3, CCNG2, CCNL1, CCPG1, CCR1, CCR6, CCR7, CD164, CD2, CD200, CD226, CD247, CD27, CD274, CD28, CD38, CD3D, CD3G, CD4, CD40LG, CD44, CD47, CD48, CD5, CD52, CD53, CD55, CD58, CD59, CD63, CD68, CD69, CD7, CD70, CD74, CD80, CD82, CD83, CD84, CD8A, CD8B, CD9, CD96, CD99, CDC20, CDC42, CDC42SE1, CDCA3, CDCA7L, CDK1, CDKN1A, CDKN2D, CDKN3, CDT1, CEACAM1, CEBPB, CEBPD, CELA1, CENPA, CENPE, CENPF, CENPK, CENPM, CENPU, CEP15, CFLAR, CHAC1, CHD2, CHI3L2, CHMP7, CHN1, CHORDC1, CHST12, CHST2, CIRBP, CIRSR, CITED2, CKLF, CKS2, CLC, CLDND1, CLEC2B, CLEC2D, CLIC1, CLIC3, CLK1, CLU, CMC1, CMPK2, CMTM6, CNN3, COL18A1, CORO1B, COTL1, CPA5, CPM, CPNE2, CPNE7, CRELD2, CREM, CRIP1, CRTAM, CSF1, CSF2, CSKMT, CSRNP1, CST7, CTH, CTLA4, CTNNB1, CTSA, CTSB, CTSC, CTSH, CTSL, CTSS, CTSW, CXCL10, CXCR3, CXCR4, CXCR5, CXCR6, CYBA, CYLD, CYP1B1, CYSLTR1, CYTIP, DDIT3, DDIT4, DDX21, DDX3X, DDX60, DDX60L, DEGS1, DENND10, DERL1, DHRS2, DHRS3, DHRS9, DLGAP5, DNAJA1, DNAJA4, DNAJB1, DNAJB11, DNAJB2, DNAJB4, DNAJB9, DNAJC1, DNAJC12, DNAJC3, DOK5, DRC9, DTX3L, DUSP1, DUSP2, DUSP4, DUSP5, DUSP6, DUT, DYNLL1, DYNLT3, EBI3, EFHD2, EFNA1, EGFL6, EGR1, EGR2, EGR3, EIF1AY, EIF2AK2, EIF4A2, EIF4EBP1, EIF5AL1, ELF1, EML4, EMP1, EMP3, ENO1, ENO2, ENTPD1, EOMES, EPAS1, EPHB6, EPHX2, EPPK1, EPSTI1, ERAP2, ERO1A, ERO1B, ERP29, ESF1, ETHE1, ETS1, ETV7, EVI2A, EVI2B, EVL, EXOC2, EXOC3, EZR, F2R, FABP5, FAM13A, FAM162A, FAM3C, FAM43A, FANK1, FAS, FASLG, FBLN5, FBXO32, FCER1G, FCGR3A, FCMR, FDPS, FDXR, FEZ1, FGFBP2, FHIT, FKBP11, FKBP2, FKBP4, FLNA, FLNB, FOS, FOSL2, FOXP1, FOXP3, FRMD4B, FSCN1, FURIN, FUT7, FXYD5, FXYD7, FYN, G0S2, GADD45A, GADD45B, GALM, GALR2, GAPDH, GATA3, GATM, GBP1, GBP2, GBP4, GBP5, GBP6, GBP7, GCNT4, GCSAM, GEM, GIGYF1, GIMAP1, GIMAP2, GIMAP4, GIMAP7, GJB2, GJB6, GK, GLA, GLB1, GLIPR1, GLRX, GLS, GLUL, GMFG, GNA15, GNG2, GNG8, GNLY, GNPDA1, GNRH2, GOLGB1, GOLIM4, GPA33, GPR155, GPR171, GPR174, GPR183, GPX4, GRAMD1A, GSDMD, GSTK1, GZMA, GZMB, GZMH, GZMK, GZMM, H1-0, H1-1, H1-10, H1-2, H1-3, H2AC25, H2AC6, H2AZ1, H2BC15, H4C3, HACD1, HAPLN3, HAVCR2, HBB, HBP1, HCST, HDIP1, HELZ2, HERC5, HERC6, HERPUD1, HES1, HIF1A, HILPDA, HLA-C, HLA-DMA, HLA-DMB, HLA-DPA1, HLA-DPB1, HLA-DQA1, HLA-DQA2, HLA-DQB1, HLA-DRA, HLA-DRB1, HLA-DRB5, HLA-E, HLA-F, HMGA1, HMGB2, HMGCS1, HMGN2, HMMR, HNRNPDL, HNRNPH1, HOPX, HPGD, HSBP1L1, HSD11B1, HSD17B11, HSP90AA1, HSP90AB1, HSP90B1, HSPA13, HSPA1A, HSPA1B, HSPA5, HSPA6, HSPA8, HSPB1, HSPE1, HSPH1, HUWE1, HYOU1, HYPK, ICA1, ICAM1, ICAM2, ICOS, ID2, ID3, IER2, IER3, IFI16, IFI27, IFI27L2, IFI35, IFI44, IFI44L, IFI6, IFIH1, IFIT1, IFIT2, IFIT3, IFIT5, IFITM1, IFITM2, IFITM3, IFNG, IGF1R, IGFBP2, IKZF1, IKZF2, IKZF3, IKZF4, IL10, IL10RA, IL13, IL16, IL17A, IL17F, IL17RB, IL1R1, IL1R2, IL1RN, IL2, IL21, IL21R, IL22, IL23A, IL24, IL26, IL2RA, IL2RB, IL2RG, IL3, IL32, IL3RA, IL4, IL4I1, IL4R, IL5, IL6, IL7R, IL9, INSIG1, INSIG2, IPCEF1, IQGAP2, IRF1, IRF2BP2, IRF4, IRF7, IRF8, IRF9, ISG15, ISG20, ITGA1, ITGA4, ITGAL, ITGB1, ITGB7, ITK, ITM2A, ITM2B, ITM2C, ITPR1, IZUMO4, JAK1, JAKMIP1, JAML, JMY, JUN, JUNB, KCNK1, KCNN4, KDM6B, KIAA0319L, KISS1R, KLF10, KLF2, KLF5, KLF6, KLRB1, KLRD1, KLRG1, KNOP1, KPNA2, KRT1, KRT72, LAG3, LAIR2, LAMP3, LAPTM4A, LAPTM5, LAT, LAYN, LBH, LDHA, LDLRAP1, LEF1, LGALS1, LGALS3, LGALS3BP, LGALS9, LGMN, LIF, LIMA1, LIMD2, LIMS1, LMAN1, LMCD1, LMNA, LMO4, LMO7, LPAR6, LRP10, LRRC32, LRRC75A, LRRN3, LSP1, LSR, LST1, LTA, LTB, LY6E, LY9, LY96, LYAR, LYST, MAF, MAGEH1, MAL, MAN1C1, MANF, MAOA, MAP1LC3A, MAP3K12, MAP3K8, MARCKSL1, MAT2A, MAT2B, MATK, MBNL1, MBP, MCL1, MCOLN2, MDK, MDM4, MFHAS1, MFSD2A, MGST2, MGST3, MICAL2, MIMS1, MKI67, MKRN1, MPRIP, MPZL2, MRPS26, MSC, MSMO1, MT1A, MT1G, MT1H, MT1X, MT2A, MT3, MTA2, MTUS1, MVP, MX1, MX2, MXD4, MYB, MYC, MYDGF, MYL6, MYL9, MYO1F, MYO1G, MYZAP, MZB1, N4BP2L1, N4BP2L2, NABP1, NAMPT, NAPSA, NARF, NCALD, NCF1, NCF4, NCR3, NDFIP2, NELL2, NET1, NEU1, NEURL3, NEXN, NFAT5, NFIA, NFKB1, NFKBIA, NFKBID, NIBAN1, NINJ1, NKG7, NLRC5, NME1, NMT2, NOG, NOSIP, NPC2, NPDC1, NPW, NR3C1, NR4A1, NR4A2, NR4A3, NRN1, NSMCE1, NT5C3A, NTRK1, NTRK2, NUCB1, NUCB2, NUF2, NUPR2, NUS1, NXPH4, OAS1, OAS3, OASL, OLFM2, OPTN, OS9, OSM, OSTF1, OTUD5, OXNAD1, P2RX4, P2RX5, P2RY10, P4HB, PAG1, PAIP2, PALLD, PAQR7, PARP10, PARP12, PARP14, PARP9, PASK, PATL2, PAXX, PCED1B, PCF11, PCLAF, PCNA, PCSK1N, PCSK7, PDCD1, PDCD4, PDE3B, PDE4B, PDE4D, PDE7A, PDIA4, PDIA6, PDK1, PECAM1, PERP, PFN1, PGAM1, PGAP1, PGGHG, PGK1, PGLYRP2, PHF11, PHGDH, PHKG1, PHLDA1, PHLDA2, PIF1, PIK3CG, PIK3IP1, PIK3R1, PIM1, PIM2, PIM3, PKM, PLAAT3, PLAAT4, PLAC8, PLCE1, PLEK, PLIN2, PLK1, PLK3, PLP2, PLSCR1, PMAIP1, PNRC1, POFUT4, POU2F2, PPAN, PPID, PPP1CB, PPP1R14B, PPP1R15A, PPP2R5C, PPP3CA, PRDM1, PRF1, PRMT2, PRNP, PRR5L, PRSS23, PSAT1, PSME2, PTGER2, PTGER4, PTGIR, PTMS, PTP4A1, PTPN1, PTPN7, PTPRC, PTPRE, PTTG1, PYCARD, PYHIN1, QPCT, RAB11FIP1, RAB27A, RAB8B, RABAC1, RABGAP1L, RAI2, RALB, RALGDS, RAMP1, RASGEF1B, RASGRP2, RASSF3, RBKS, RBM26, RBM6, RBPJ, RCAN2, RCBTB2, REEP5, REG4, REL, RELB, RESF1, RGCC, RGS1, RGS10, RGS16, RGS2, RHBDD2, RHOH, RIGI, RIPOR2, RNASE6, RNASET2, RNF125, RNF149, RNF187, RNF19A, RNF213, RNF24, RNMT, RORA, RPL22L1, RPN2, RPS10, RPS26, RPS27L, RPS4Y1, RRBP1, RRM2, RRS1, RSAD2, RSL24D1, RSRC2, RTKN2, RTP4, RUNX3, RXRA, RYBP, S100A10, S100A11, S100A2, S100A4, S100A6, S100B, S100P, S1PR5, SAMD3, SAMD9, SAMD9L, SAMHD1, SAMSN1, SAR1A, SAT1, SAT2, SATB1, SCD, SCGB3A1, SCML1, SCML4, SDC4, SDCBP, SDF2L1, SDF4, SEC11C, SEC61A1, SEC62, SELENOK, SELENOM, SELENOS, SELL, SELPLG, SEMA4A, SEMA7A, SERINC5, SERPINA1, SERPINB1, SERPINB9, SERPINE2, SERPINH1, SESN2, SESN3, SFXN1, SGK1, SH2D1A, SH2D2A, SH3BGRL3, SHFL, SIAH2, SIT1, SLA, SLAMF1, SLAMF6, SLAMF7, SLC16A10, SLC16A3, SLC1A5, SLC27A2, SLC29A1, SLC2A3, SLC30A7, SLC37A3, SLC38A2, SLC39A7, SLC3A2, SLC43A3, SLC5A3, SLC75A1, SLC7A11, SLC7A5, SLFN5, SMC4, SMCHD1, SMCO4, SNX10, SNX9, SOCS1, SOCS2, SOCS3, SON, SORL1, SOX4, SP100, SP110, SP140L, SPATS2L, SPC25, SPINT2, SPOCK2, SPRY1, SQLE, SQOR, SQSTM1, SRGN, SRPRB, SRSF6, SSR2, STAG3, STAMBPL1, STAT1, STAT2, STAT3, STAT5A, STC2, STEAP1, STING1, STK17B, STK4, STMN1, STMN3, SULF2, SURF4, SUSD3, SVIP, SYNC, SYNE2, SYTL3, SYVN1, TAF1D, TAF7, TAGAP, TAGLN2, TANK, TAP1, TAP2, TAPBP, TARBP1, TAX1BP1, TBC1D4, TBKBP1, TBX21, TCEA1, TCF7, TES, TGFBR2, TGFBR3, TGIF1, THEMIS, TIFA, TIGIT, TIMD4, TIMP1, TK1, TM9SF2, TMCO1, TMED5, TMED9, TMEM120B, TMEM140, TMEM273, TMEM45A, TMEM59, TMIGD2, TMOD1, TMPRSS6, TNF, TNFAIP3, TNFAIP8, TNFRSF18, TNFRSF1B, TNFRSF25, TNFRSF4, TNFRSF8, TNFRSF9, TNFSF10, TNFSF11, TNFSF13B, TNFSF14, TNFSF8, TNIP1, TNIP3, TNK1, TNRC6B, TOP2A, TOX, TPM4, TPR, TPRG1, TPX2, TRA2A, TRABD2A, TRADD, TRAF1, TRAF3IP3, TRAM1, TRAT1, TRIB3, TRIM13, TRIM22, TRIM38, TSC22D3, TSHZ2, TTC14, TTN, TUBA1A, TUBA1B, TUBA1C, TUBB, TUBB4B, TXN, TXNDC15, TXNIP, TXNRD1, TYMP, TYMS, U2AF1L4, UBC, UBE2C, UBE2F, UBE2L6, UBE2S, UBXN11, UCP2, UPP1, UPRT, USP10, USP15, USP18, VAMP2, VAMP5, VEGFA, VIM, VMP1, VSIR, WARS1, WDR45B, WNT10A, WSB1, WTAP, XAF1, XBP1, XCL1, XCL2, XRN1, XYLT2, YPEL3, YPEL5, YWHAH, YWHAQ, ZBED2, ZBP1, ZBTB32, ZBTB38, ZC3H12A, ZC3H4, ZC3HAV1, ZEB2, ZFAND2A, ZFP36, ZFP36L1, ZFP36L2, ZMAT3, ZNF165, ZNF267, ZNF282, ZNF683, ZNF704, ZNF80, ZRANB2, ZWINT

Column: 41588_2022_1066_MOESM4_ESM.xlsx-Supplementary_Table_9-Unnamed_1
Caption: Supplementary tables
Genes (116): ABHD6, ACAP1, ADAM15, AKAP8, BLK, BRD7, BTN2A1, BTN3A2, CALM3, CASC3, CCDC122, CCDC88B, CD5, CD6, CENPW, CKB, CLN3, COA8, CTLA4, DDX6, DVL2, EBPL, EEF1AKMT3, ELMO1, ENDOG, ERAP2, ETS1, EXOC3, FADS1, FADS2, FCRL3, FIGNL1, GALC, GBA1, GNG8, GNPDA1, GPX4, GSDMA, HHEX, IFITM2, IFITM3, IL18R1, INTS11, IRF5, ITPKA, JAZF1, KAT8, KCTD11, KMT5A, KRTCAP3, LAMB1, LBH, LINC02210-CRHR1, LITAF, LKAAEAR1, LSP1, LY9, METTL27, MMEL1, MORF4L1, MPHOSPH9, MRPL20, NADSYN1, NDFIP1, NFE2L3, NINJ2, NIPSNAP1, NR1H2, NUCKS1, OAZ3, ORMDL3, OS9, P4HA2, PDE4A, PKN3, PLEK, PMPCA, PPAN, PPIP5K2, PPP5C, PTGER4, PTGIR, PTPRC, RAB29, RBM6, RFT1, RGS14, RGS19, RILPL2, RMI2, RNASEH2C, RNASET2, SGF29, SLAMF7, SLC22A5, SPNS1, SPTLC2, SRGAP2, STMN3, STX4, SULT1A1, SYNGR1, TMEM258, TNFRSF14, TRMT10C, TSFM, TSLP, TUFM, TYK2, UBASH3A, UBE2D3, UBE2L3, UQCC2, ZBTB38, ZC2HC1A, ZMIZ1

Column: 41588_2022_1066_MOESM4_ESM.xlsx-Supplementary_Table_10-Unnamed_1
Caption: Supplementary tables
Genes (523): AAMP, ABHD6, ABT1, ACAD10, ACAP1, ACO2, ACOT8, ACTMAP, ACTN1, ADAM15, ADCY3, ADCY7, ADO, AHI1, AHRR, AKAP8, AMT, ANKRD52, ANKRD55, ANKS1A, ANO9, AP1S3, AP5B1, APEH, APOBEC3G, APOBR, ARCN1, ARHGEF2, ARNT, ARPC2, ASH1L, ATP1B3, ATP23, ATP6V1F, ATRIP, ATXN2, BAK1, BANF1, BAZ2A, BCL2L11, BLK, BLTP1, BLTP3A, BORCS7, BRAP, BRD7, BRD9, BTN2A1, BTN3A1, BTN3A2, BUD23, C11orf71, C1QTNF6, C3orf62, CALM3, CAMK4, CAPSL, CARM1, CASC3, CAST, CAVIN1, CCDC122, CCDC136, CCDC51, CCDC71, CCDC85B, CCDC88B, CCR2, CCR6, CD226, CD244, CD247, CD274, CD44, CD48, CD5, CD6, CDC42SE2, CENATAC, CEND1, CENPT, CENPW, CEP19, CEP43, CEP76, CFAP68, CFL1, CHCHD1, CHP1, CHRNB1, CISD1, CISD2, CKB, CLEC16A, CLEC2D, CLN3, CLTC, CNEP1R1, CNTRL, COA8, COASY, COQ8A, CREM, CSF1, CTDSP2, CTLA4, CTSH, CTSS, CTSW, CUL1, CUL2, CUTA, CYLD, D2HGDH, DAG1, DALRD3, DAP, DAP3, DBN1, DCLRE1B, DDX46, DDX6, DEAF1, DEMA1, DGKD, DGKE, DGKQ, DHODH, DHX58, DLD, DNLZ, DRAP1, DVL1, DVL2, DYRK3, EBPL, EEF1AKMT3, EGR2, EIF3CL, ELF1, ELMO1, ENDOG, ENO1, ENSA, ENTR1, ERAP1, ERAP2, ERI1, ERP29, ESYT1, ETS1, ETV7, EVA1B, EVI5, EXOC3, FAAH, FADS1, FADS2, FADS3, FCER1G, FCRL3, FDPS, FIBP, FIGNL1, FOSL1, FOXO1, GALC, GATD1, GBA1, GFI1, GLB1, GLE1, GMEB2, GMPPB, GNA12, GNAI2, GNG8, GNGT2, GNPDA1, GPR18, GPR183, GPR65, GPX4, GSDMA, GSDMB, H1-2, H2AC11, H2AC16, H2AC6, H2BC4, H3C10, H4C11, HADH, HEATR3, HELZ2, HHEX, HINT1, HMCES, HRAS, HYAL2, ICAM1, IDUA, IFIH1, IFITM2, IFITM3, IFT46, IKZF1, IKZF4, IL12RB1, IL18R1, IL18RAP, IL21R, IL23R, IL2RA, IL2RB, IL33R, IL5, IL6ST, IL7R, ILRUN, INO80, INTS11, IP6K2, IRF1, IRF3, IRF5, IRF7, ITPKA, ITPR3, JAZF1, KANSL1, KAT2A, KAT5, KAT8, KCTD11, KDELR2, KIF3A, KLC1, KLHL5, KMT5A, KPNA4, KRTCAP2, KRTCAP3, LACC1, LAMB1, LBH, LEMD2, LINC02210-CRHR1, LITAF, LKAAEAR1, LMBRD2, LRRC37A2, LSP1, LY9, LYRM7, MACIR, MANBA, MAP3K14, MAP3K8, MAPKAPK5, MAPT, MAST3, MED24, MEI1, METTL1, METTL27, MFSD6, MICOS10, MMEL1, MOB4, MORF4L1, MPHOSPH9, MPV17, MPV17L2, MRPL20, MRPL9, MSTO1, MTMR9, MTX1, MUC1, MUS81, MXI1, MYL6, NABP2, NADK2, NADSYN1, NAGLU, NDFIP1, NDUFAF1, NDUFS1, NFATC2IP, NFE2L3, NINJ2, NIPSNAP1, NOD2, NPIPA1, NR1H2, NRBP1, NSF, NSUN4, NT5C3B, NTAN1, NUCKS1, NUSAP1, OASL, OAZ3, OIP5, ORMDL3, OS9, P4HA2, PARK7, PAX8, PCMTD2, PDE4A, PDHB, PDLIM4, PDLIM7, PHB1, PHF1, PHF5A, PHTF1, PIGX, PIM3, PKIA, PKIG, PKN3, PLCL1, PLEK, PMM1, PMPCA, POFUT4, POLR3H, POMC, PPAN, PPIL2, PPIP5K2, PPP1R13B, PPP2R1B, PPP2R3C, PPP5C, PRAG1, PRMT1, PRMT7, PRR5L, PRSS16, PRXL2B, PSEN2, PSMC3IP, PTDSS2, PTGER4, PTGIR, PTPN11, PTPN2, PTPN22, PTPRC, PTRHD1, PUS10, PXK, PYCARD, PYM1, QRICH1, QTGAL, RAB27B, RAB29, RAC2, RAD54L, RANGAP1, RBM22, RBM6, RCL1, REL, RFT1, RGS14, RGS19, RILPL2, RIT1, RMI2, RNASEH2C, RNASET2, RNF123, RNF40, RNH1, RPL13A, RPL3, RPL6, RPLP2, RPP14, RPS11, RPS26, RPS6KA4, RRN3, RSBN1, RTF1, S100A10, SARNP, SBK1, SBNO1, SCAF1, SCAMP3, SDHC, SEC16A, SELENOM, SENP7, SEPTIN8, SET, SGF29, SHISA5, SHROOM1, SLAMF7, SLC15A4, SLC22A5, SLC35D1, SLC50A1, SLC60A2, SLC9B1, SMC4, SMG7, SNAPC4, SNRPC, SNU13, SNX20, SNX32, SP140, SPNS1, SPPL3, SPTAN1, SPTLC2, SREBF2, SRGAP2, SSBP4, SSR2, SSU72, ST13, STAM, STARD3, STARD4, STAT1, STAT5A, STAT6, STMN3, STPG1, STX4, SULT1A1, SUOX, SYNGR1, TAF11, TALDO1, TBC1D1, TBKBP1, TCTA, TDRKH, TEF, TEX48, TFAM, THADA, THEMIS, TIMM29, TLR1, TMA7, TMCO4, TMED10, TMEM116, TMEM258, TMEM80, TMIE, TMPRSS3, TNFRSF14, TNFRSF25, TNFRSF9, TNFSF11, TNIP1, TNPO3, TNS4, TRAP1, TRIAP1, TRIM38, TRIM46, TRMT10C, TSFM, TSLP, TSPAN31, TSPAN33, TTC33, TUBG1, TUFM, TYK2, UBA7, UBASH3A, UBE2C, UBE2D3, UBE2L3, UBTF, UCKL1, UQCC2, UQCR10, USP4, VCL, VWA8, WDFY1, WDR6, XPNPEP3, YDJC, YY1AP1, ZBTB38, ZBTB7B, ZC2HC1A, ZC2HC1C, ZDHHC12, ZER1, ZFP36L2, ZFP90, ZKSCAN4, ZMIZ1, ZNF165, ZNF322, ZNF391, ZNF652, ZNF793, ZSCAN12, ZSCAN16, ZSCAN26, ZSCAN9, ZSWIM8
